Paper: PMC4567795
Gene lists read by software from the paper's tables and supplementary files (Rummagene). Names were converted to human gene symbols, whatever the organism studied; row order is not kept.

Column: 12977_2015_204_MOESM5_ESM.csv--Gene_Symbol
Genes (22): GPR35, GPBAR1, LILRA2, DYSF, SYN1, KLRG2, FCGR2A, LY6H, CD79B, TNFRSF10B, LILRA3, SIRPB1, TMEM89, LILRB3, IGSF6, C2, MERTK, VSTM1, FCN1, SIGLEC5, TMEM176A, SMAD7

Column: 12977_2015_Article_204.nxml--Gene_symbol
Caption: In APC subpopulations that induced post-integration HIV-**1**  Effects on HIV infection of genes differentially expressed by latency inducing and non-inducing antigen presenting cell subpopulations using RNA-seqApoptosis regulationCD1dLGALS1VIPR1EFHD2TNFRSF10ATNFRSF10DACPPADAM15CD18CEACAM4CLEC4GCLEC7ACRTAMCSF3REFNB1ENDESAMGPR133ICAM3LRRC8CMEGF9MPP7MSR1OSCARPLXDC2SDC3CD33SGPL1SIGLEC10SIGLEC7SIGLEC9SYNJ2BPTIAM1TMEM2TSPAN17CLEC1ASIGLEC14CD101CD52HAVR2/Tim-3LILRA6PVRNETO2CD48IL15RALRRC25NFAM1SECTM1VSIG2CD300eCD83CD86EVI2A
Genes (46): CD33, LILRA6, PVR, CEMIP2, CD48, SDC3, CLEC1A, SGPL1, CD86, SECTM1, CLEC4G, CEACAM4, ADAM15, VSIG2, EVI2A, EFHD2, CD52, MPP7, ADGRD1, OSCAR, TNFRSF10A, TSPAN17, SIGLEC7, CD101, SIGLEC14, ITGB2, NFAM1, MEGF9, TNFRSF10D, SYNJ2BP, LGALS1, ESAM, CRTAM, SIGLEC9, CSF3R, EFNB1, LRRC25, ACP3, MSR1, NETO2, IL15RA, VIPR1, TIAM1, LRRC8C, PLXDC2, CD83
